Source: Rummagene, which extracts columns of genes from supplementary tables. Genes are given as human symbols even where the study used another organism, and not in the table's order.

Genes (10): C3, C4A, CD1A, CD4, F3, F7, F8, PROZ, SLC10A4, SLC25A5
Column: fpsyt-15-1480228.nxml-Table_4-Channel

Paper: PMC11770048
